Gene lists read by software from the paper's tables and supplementary files (Rummagene). Names were converted to human gene symbols, whatever the organism studied; row order is not kept.

Genes (50): ESYT2, CELF1, HDGF, REPIN1, TXNRD1, MFSD6, TRAF3, TRAK1, PHLPP1, TMC5, CCDC80, PXN, ENAH, EIF4G3, HGS, SERPINE2, FAM120A, PALLD, CYSTM1, F11R, ABHD2, PINK1, DDB1, PFN2, PPP2CB, TLE5, DGKH, TP53INP1, CAMSAP1, WRNIP1, TZMP1, AKR1B1, TWF1, CDCP1, MDM2, ANKRD28, KPNA6, GAPVD1, ITGA3, SPATS2L, PGM2L1, SLC6A9, LRP11, FBRS, LARP4B, BIN3, EPB41L4B, IDS, MEPCE, EZR
Column: 41392_2023_1511_MOESM2_ESM.xlsx-E6b_Regulatory_unit_top_genes-Unnamed_398
Caption: to various clusters using well-established sets of marker genes (Fig. 3c and Supplementary Data **1**)  Supplementary Data 1

Genes (48): H1-10, AHNAK2, DSP, RGS12, BTBD1, FOXO1, CES2, HECTD1, MYO1E, CFLAR, IRF6, CAST, FZD6, EPPK1, S100A14, ATP2B4, UBE2S, KIF13A, ACOT11, ZBED1, YBX3, FXYD6, HSPA4L, PTPRF, CAPRIN1, LAD1, TOMM7, TMEM123, ATP2A2, FGFR3, KREMEN1, VPS35, UBAC1, KCTD1, ZBTB44, ITGA2, HSPA1B, AGL, KHDRBS1, NPHP3, SPTBN1, GTF2I, FBXO11, PGAP1, SELENOW, SERPINB1, RAB31, IARS2
Column: 41392_2023_1511_MOESM2_ESM.xlsx-E6b_Regulatory_unit_top_genes-Unnamed_399
Caption: to various clusters using well-established sets of marker genes (Fig. 3c and Supplementary Data **1**)  Supplementary Data 1

Genes (49): COX7C, MAP7D3, ROMO1, ATP5PF, NDUFB2, POLR2L, CHCHD2, GTF2A2, UQCC5, TUBG1, ITGAE, CBY1, ATP5MG, UQCRQ, CHCHD10, AKR7A2, MKKS, ATP5ME, SLIRP, CCDC74A, CDC20, PSIP1, CLEC4D, POC1A, COX20, SEC61B, SMIM19, BOLA3, ATP5MK, MICOS10, NDUFAF8, CCDC34, NDUFAF3, COX7A2, TSACC, NDUFS6, COPS9, DMAC1, RANGAP1, TAF9, DHRS4, TMEM14B, LSM5, TMA7, EEPD1, NEDD8, COX6C, AURKAIP1, ATP5MC1
Column: 41392_2023_1511_MOESM2_ESM.xlsx-E6b_Regulatory_unit_top_genes-Unnamed_400
Caption: to various clusters using well-established sets of marker genes (Fig. 3c and Supplementary Data **1**)  Supplementary Data 1

Genes (31): MTSS2, DMRT2, ADCY9, FBXO31, ZNF829, TANGO2, ANKRD18B, PIEZO2, AKAP19, DCAF15, MSTO1, AGBL3, CYP2U1, GBE1, PKD1, PIK3R4, NRL, C6, KDM3B, D2HGDH, PLEKHG6, CYP46A1, IDH3A, WHRN, DNHD1, MTHFSD, C18orf21, DNAJB4, CLCN1, MAMDC2, ZNF747
Column: 41392_2023_1511_MOESM2_ESM.xlsx-E6b_Regulatory_unit_top_genes-Unnamed_401
Caption: to various clusters using well-established sets of marker genes (Fig. 3c and Supplementary Data **1**)  Supplementary Data 1

Genes (50): TUBB2B, ATP1A1, APLP2, MLEC, ANKRD12, PRRC2C, HLA-C, DDX18, ANTKMT, RTN4, SRRM1, CCDC174, ARPC2, HMGXB4, CDK11A, OSBPL8, DDX19B, SRSF5, PRPF40A, FAM50A, GPATCH4, DDX46, CCDC12, ZC3H13, DDX24, RAC1, SDF4, MESD, SON, MPHOSPH8, TOP1, WASF2, ASCL3, AUP1, N4BP2L2, CALR, RRBP1, SMPD1, DHX36, HLA-A, SELENOS, FKBP8, TOR3A, ABCF1, EIF5B, RTF1, EIF5, MTDH, DDX21, PRPF38B
Column: 41392_2023_1511_MOESM2_ESM.xlsx-E6b_Regulatory_unit_top_genes-Unnamed_402
Caption: to various clusters using well-established sets of marker genes (Fig. 3c and Supplementary Data **1**)  Supplementary Data 1

Genes (50): PSMC4, EPHX1, DEGS2, ATP5PB, KRT8, UBB, TXN, CCT8, PRDX1, ANXA1, CCNA1, GSN, CD9, ECH1, THYN1, PIR, CCT5, TALDO1, EIF4A1, ANXA2, CYP4B1, PLCG2, GSTP1, PSMB3, ATP5F1B, HSP90AB1, TMEM59, UQCRC1, KRT18, UBC, SERPINB6, TSG101, CCT7, NPIPB6, PRMT1, CCT3, CCT4, PSMC3, SKP1, NDUFA9, MDH1, RBM42, PLTP, GALR2, PSMD6, PSMD4, BLVRA, COPS6, PSMC5, MYL12B
Column: 41392_2023_1511_MOESM2_ESM.xlsx-E6b_Regulatory_unit_top_genes-Unnamed_403
Caption: to various clusters using well-established sets of marker genes (Fig. 3c and Supplementary Data **1**)  Supplementary Data 1

Genes (45): LMO7, CDK14, RAD54L2, GFOD1, ZNF672, RIC8B, PMEPA1, YAP1, ZNF510, INPP4B, DOCK9, RPS6KB1, EML3, MAST2, PCGF1, PCGF3, NAB1, IGFBP3, TBC1D20, TBC1D1, POGK, MET, KEAP1, TNS1, MUC16, MARK1, GTF2IRD2B, EZR, CHML, MBP, HDAC5, TSPYL2, DDX11, ZNF624, SCIN, DBT, DIS3L, GPRC5A, AAR2, NIPAL1, ANKLE2, TNIP1, SMAD3, BRPF1, PIK3CA
Column: 41392_2023_1511_MOESM2_ESM.xlsx-E6b_Regulatory_unit_top_genes-Unnamed_404
Caption: to various clusters using well-established sets of marker genes (Fig. 3c and Supplementary Data **1**)  Supplementary Data 1

Genes (41): C16orf89, KBTBD3, TAF7L, BEX2, HES1, DDIT4, HNRNPA1L2, NKX3-1, AGA, TACSTD2, UPK1B, SULT1A2, UBD, ARID4A, JUNB, MT1X, CREB3L4, SCD5, SLC44A3, RNF125, RBM34, AUH, PDHX, CLU, HECTD2, FAM3B, FRMD4A, CDH4, DUS3L, TTC38, CNN3, MCM7, BPIFB2, OAT, DHODH, FAM3D, CMTM8, RNF17, SH3YL1, CKMT1A, CCDC86
Column: 41392_2023_1511_MOESM2_ESM.xlsx-E6b_Regulatory_unit_top_genes-Unnamed_405
Caption: to various clusters using well-established sets of marker genes (Fig. 3c and Supplementary Data **1**)  Supplementary Data 1

Genes (33): TRIM52, BRF2, MT1A, CAPN8, NSMCE4A, DYM, KATNB1, E2F6, KIAA0586, CYP2A13, FER1L6, TYW1, SLC66A1, SEC14L3, TMEM128, DDX28, SDR42E1, PEX3, MSLN, VEPH1, EMILIN1, ZNF713, MMP10, FRY, GALM, SLC16A7, CYP26A1, TMEM25, PRMT7, TEDC2, PRPF18, GP9, RFTN1
Column: 41392_2023_1511_MOESM2_ESM.xlsx-E6b_Regulatory_unit_top_genes-Unnamed_406
Caption: to various clusters using well-established sets of marker genes (Fig. 3c and Supplementary Data **1**)  Supplementary Data 1

Genes (46): ETV6, TNFAIP2, SLC5A8, MUC1, MUC20, BCL2L2, PPP2R5C, LMTK2, PML, TRIM33, FOXP1, TRIM2, ZBTB7A, IKZF2, CANX, RREB1, WDR45B, TUG1, KIAA2013, MEIS2, SESTD1, CSNK1G2, TMEM63A, IVNS1ABP, NOMO1, AGRN, PINK1, LMBRD1, SLC39A9, CD46, SLC35E2B, NFIX, IRAK3, BTAF1, SIX3, TMC5, SLFN5, RHBDF2, SLC25A36, ARSD, LENG8, UGGT1, TRIM8, ATP10B, HOMER2, H6PD
Column: 41392_2023_1511_MOESM2_ESM.xlsx-E6b_Regulatory_unit_top_genes-Unnamed_407
Caption: to various clusters using well-established sets of marker genes (Fig. 3c and Supplementary Data **1**)  Supplementary Data 1

Genes (35): RDH11, MAP2K5, FAXC, MCOLN3, MBNL3, PAPOLG, ATXN2, ACD, RND1, IBA57, OTUD6B, RNF20, VHL, DZIP1, GRIP1, VPS13B, ZNF502, HPX, MNMIP1, C2orf42, PLCL2, EXTL3, RAB24, DENND4A, SLC22A15, RLIM, TMEM268, TJAP1, CHAF1B, SLC39A14, MRGPRF, DNAJC27, TGM1, DMTF1, PLXNA2
Column: 41392_2023_1511_MOESM2_ESM.xlsx-E6b_Regulatory_unit_top_genes-Unnamed_408
Caption: to various clusters using well-established sets of marker genes (Fig. 3c and Supplementary Data **1**)  Supplementary Data 1

Genes (46): SH3YL1, LYRM9, MDM4, KLHL9, SOBP, ZNF814, MTRF1, TLCD4, OARD1, ZNF770, SMARCA2, ZNF462, TSPYL1, AUTS2, RIMS1, ERC1, ASAP3, SERP1, CADPS2, D2HGDH, FAM107A, MRTFB, CPD, PER2, CA12, SLC26A2, ZNF467, TNRC6C, ZC3H14, DLX5, ARFGEF3, MTA1, PPRC1, FOXN3, EPAS1, SAV1, ANK3, LZTS3, SEC14L1, NFIB, TTC3, ZMYND11, NFIA, DDX17, ZNF280D, PBX1
Column: 41392_2023_1511_MOESM2_ESM.xlsx-E6b_Regulatory_unit_top_genes-Unnamed_409
Caption: to various clusters using well-established sets of marker genes (Fig. 3c and Supplementary Data **1**)  Supplementary Data 1

Genes (48): SYNE2, TET2, BLTP1, RAB11FIP1, CPEB4, ZNF217, SLFN5, RCOR1, ARHGAP5, RNF19A, TLE4, LTN1, RNF213, VPS13C, MAP4K5, ZRANB1, ZNF638, PARP14, DUOX2, ARRDC3, IRF1, GPBP1, ABCA13, SERPINB7, APOL6, ANKRD36C, SMCHD1, EP300, QSOX2, RESF1, PHF3, CD55, CAST, RASA2, ZFC3H1, TRIP12, ADGRF1, SKIL, CYP4F3, MAP2K4, DDX39B, CP, C1orf167, SGMS2, EPS8, INO80D, ZC3H12A, PKN2
Column: 41392_2023_1511_MOESM2_ESM.xlsx-E6b_Regulatory_unit_top_genes-Unnamed_410
Caption: to various clusters using well-established sets of marker genes (Fig. 3c and Supplementary Data **1**)  Supplementary Data 1

Genes (42): CACNB3, FBXO48, C4orf33, UTY, LANCL1, ZNF184, SCARB1, TFF1, ASB2, TLCD1, VAPB, CBS, PIK3CG, RNLS, ARL17A, DHFR2, MSX1, TMEM187, ZNF407, ANKS1A, SEPSECS, ADH1A, SAA2, ATP10D, JPH1, SRBD1, ZMYM6, SNX30, TEKT3, LYRM1, HSD17B2, HIPK3, NSMCE2, CHKB, GEMIN5, RRM2B, SMARCAL1, DHX58, HIVEP1, RIN1, FCGR2B, SLC37A2
Column: 41392_2023_1511_MOESM2_ESM.xlsx-E6b_Regulatory_unit_top_genes-Unnamed_411
Caption: to various clusters using well-established sets of marker genes (Fig. 3c and Supplementary Data **1**)  Supplementary Data 1

Genes (34): TMEM92, ZNF90, SP5, FXYD2, SPOCK3, GEMIN8, G2E3, NEMP1, RFX5, TSC22D2, ATAD3C, SLC24A3, SPTBN4, ST8SIA4, TIMM23, NCOA7, RCC1, MRM3, TMEM209, ARRDC4, AHCTF1, DHFR2, NOX1, ZNF398, PRSS22, NXNL2, ZNF620, SLC5A8, PNRC2, TRMT61B, XAF1, PEAK1, CRHR1, GYS1
Column: 41392_2023_1511_MOESM2_ESM.xlsx-E6b_Regulatory_unit_top_genes-Unnamed_412
Caption: to various clusters using well-established sets of marker genes (Fig. 3c and Supplementary Data **1**)  Supplementary Data 1

Genes (47): HYI, HYLS1, CDK2AP2, WDR4, PRRT2, TMEM186, CEP152, ASNSD1, NETO2, CEP78, POGLUT3, DTL, PAQR4, STK31, COQ6, CEP41, CEP295, BTG3, CDADC1, FOXN4, NIF3L1, RFC4, STIL, CCDC14, CHAF1B, CCDC134, DGCR6, NOTCH4, HES6, MCIDAS, VHL, CDC20B, CCNO, GALNT18, MTFR2, PKNOX1, DHFR, YWHAH, DEUP1, NEURL1B, PHF7, TMEM17, GHR, NUP210, TMEM200B, MYCL, TM7SF3
Column: 41392_2023_1511_MOESM2_ESM.xlsx-E6b_Regulatory_unit_top_genes-Unnamed_413
Caption: to various clusters using well-established sets of marker genes (Fig. 3c and Supplementary Data **1**)  Supplementary Data 1

Genes (41): SFTPB, MBIP, SFTPD, COPZ2, SFTPA2, LMO3, SLC13A3, RIN1, CHRNA2, DERL3, ABCA3, WDR46, LPCAT1, ITM2C, CLDN18, PLD1, VEPH1, CHRM1, ALDOB, SLC45A3, STXBP4, PEBP4, PLA2G1B, SLC34A2, SFTPA1, AQP4, IVD, TMEM243, APBB1, NRGN, FOXA3, SWT1, WIF1, SFTA2, MID1IP1, LRRK2, PLK2, SHISA6, MUC2, NKX2-1, HHIP
Column: 41392_2023_1511_MOESM2_ESM.xlsx-E6b_Regulatory_unit_top_genes-Unnamed_414
Caption: to various clusters using well-established sets of marker genes (Fig. 3c and Supplementary Data **1**)  Supplementary Data 1

Genes (47): CHST2, LAMB3, PTGS2, NR4A1, CCDC51, SLC6A20, CDH3, SLC17A5, N4BP3, LIPH, NR4A2, EFNA3, EFNA1, CCK, HPSE, SLC7A11, IGFBP3, SCYL3, LMO7, RDH10, SLC16A4, EPHA2, IBTK, GDF15, BAMBI, ADRA2A, AQP3, TMEM87A, OAS1, AGER, GALNT5, S100A2, TMEM238L, LOXL4, VEGFA, SLC30A6, ETS2, CPD, CNNM1, SIK1, CLDN1, LRATD1, ST8SIA4, PARM1, SLC38A2, OSMR, CRLS1
Column: 41392_2023_1511_MOESM2_ESM.xlsx-E6b_Regulatory_unit_top_genes-Unnamed_415
Caption: to various clusters using well-established sets of marker genes (Fig. 3c and Supplementary Data **1**)  Supplementary Data 1

Genes (39): POLR1G, TSSK3, UBR7, ABHD18, GLI3, LRRC47, PPME1, IL18R1, MFSD2B, TINCR, RBFOX3, SERF1A, WIZ, NKD1, HNRNPCL1, SRRM3, ZNF526, ZNF564, SLC52A3, SLC9A9, ZNF677, CPT1C, TMEM132B, SHH, STRN, STAMBP, ATXN7L3, CATSPER3, PAK3, CEACAM1, ADAMTS17, TMEM181, GGT6, NR5A1, USP46, NRL, SBNO2, CCDC142, ADORA3
Column: 41392_2023_1511_MOESM2_ESM.xlsx-E6b_Regulatory_unit_top_genes-Unnamed_416
Caption: to various clusters using well-established sets of marker genes (Fig. 3c and Supplementary Data **1**)  Supplementary Data 1

Genes (29): IL20RB, WDR20, EDNRA, ITGAD, GTF3C1, VPS54, BOC, DBN1, POU5F1B, TIMM23, HSF5, AGA, ZNF844, HNRNPU, ARHGEF26, ZNF607, TTL, PCNX2, TBC1D24, GLUD2, ZBTB17, DNAJC24, TM7SF2, POU5F1, MANEA, SEC14L5, NFYC, DCTN5, ADCY7
Column: 41392_2023_1511_MOESM2_ESM.xlsx-E6b_Regulatory_unit_top_genes-Unnamed_417
Caption: to various clusters using well-established sets of marker genes (Fig. 3c and Supplementary Data **1**)  Supplementary Data 1

Genes (32): ZNF469, ARHGAP33, ERCC6L, TMEM200A, ATG9B, TEP1, RWDD3, MTTP, WNT10A, POMGNT1, POLR3F, CCDC158, MEST, UTP6, ACVR2B, NUP93, EIF1AY, ART5, CCNA1, ARL6, PNMA8A, ITPKA, STAR, GALNT13, ATP5MGL, C1QTNF4, TCF7, PLK4, ODF2, S100B, SLC25A32, NCBP2
Column: 41392_2023_1511_MOESM2_ESM.xlsx-E6b_Regulatory_unit_top_genes-Unnamed_418
Caption: to various clusters using well-established sets of marker genes (Fig. 3c and Supplementary Data **1**)  Supplementary Data 1

Genes (48): CFD, COL4A2, HLA-DPA1, CES1, LGALS9, HEXA, GDI1, THBD, C1QC, CD74, GRN, CDKN1A, NUCB1, LIPA, CYBA, TREM2, CTSD, CIITA, HLA-DQA2, HLA-DRA, PI4K2A, TREM1, BST2, FOXN2, HNMT, HLA-DMB, FCHO2, SCD, CTSS, ALDH2, HLA-DRB5, NPC2, ACTB, IFI35, CTSC, ARHGDIB, TMSB10, MARCO, SH3BGRL, SAC3D1, HLA-DMA, LITAF, HLA-DRB1, GAA, GLRX, YBX1, TWF2, SMAD7
Column: 41392_2023_1511_MOESM2_ESM.xlsx-E6b_Regulatory_unit_top_genes-Unnamed_419
Caption: to various clusters using well-established sets of marker genes (Fig. 3c and Supplementary Data **1**)  Supplementary Data 1

Genes (46): RAB24, CYP1B1, MUC7, NR4A2, WFDC3, ATP2A3, PRB1, KLF4, STOML1, TMEM238L, BOC, FRAT1, B3GNT8, IRS2, SLC7A1, TSPAN5, SLC17A5, GJC3, SLC2A3, EGR1, CHST2, DUSP1, CCK, MELTF, CNNM1, SIK1, PIP, LRATD1, GDF15, FAT1, NR4A1, CYP3A5, IGFBP3, PSCA, GTPBP2, CAPN14, DUSP4, TENT5A, FGF12, STATH, ETS2, TIAM1, VEGFA, ZNF778, PTGS2, NIPAL1
Column: 41392_2023_1511_MOESM2_ESM.xlsx-E6b_Regulatory_unit_top_genes-Unnamed_420
Caption: to various clusters using well-established sets of marker genes (Fig. 3c and Supplementary Data **1**)  Supplementary Data 1

Genes (48): TM4SF1, RAB11FIP1, PPP2R1B, ITSN1, B4GALT4, DDX5, GOLGB1, EPS8L1, TAX1BP1, SLC7A11, MYO6, CD46, GALNT5, TINCR, MACC1, ANKRD36C, DHRS9, DHX32, CHMP1B, PAX9, OPTN, ANXA1, GPRC5A, TFAP2C, HTATSF1, TJP3, PITX1, ITGB8, LY6K, EPS8, MVP, ST8SIA4, SYTL2, SNX14, ZDHHC13, CP, LMO7, EPB41, TUT7, CLDN7, CD55, RPN1, PLCXD1, CAMK2N1, ADGRF1, ALCAM, MUC16, TSPAN1
Column: 41392_2023_1511_MOESM2_ESM.xlsx-E6b_Regulatory_unit_top_genes-Unnamed_421
Caption: to various clusters using well-established sets of marker genes (Fig. 3c and Supplementary Data **1**)  Supplementary Data 1

Genes (46): FCRL2, CD19, CTRB1, SP140, H2AC11, ZNF337, CD79B, SKA1, FCRL5, NECAP1, ZNF486, FBXO5, H1-4, N4BP2, CYFIP2, IL16, CCR6, RHOBTB2, RAB33A, DOCK10, KATNAL1, TSPAN33, TLR7, CCDC102A, CORO1A, SIMC1, LYL1, DENND4A, RESF1, POU2F2, FCRL1, CD180, FCMR, L1TD1, PTPRCAP, TRAF5, MTHFD2, HASPIN, GPR82, P4HA3, MS4A1, TOX2, PTPDC1, ATAD5, CLIP2, NPAS3
Column: 41392_2023_1511_MOESM2_ESM.xlsx-E6b_Regulatory_unit_top_genes-Unnamed_422
Caption: to various clusters using well-established sets of marker genes (Fig. 3c and Supplementary Data **1**)  Supplementary Data 1

Genes (50): LDHC, SNAPC1, MBD4, GSTP1, MAP7D3, EVL, FAM216A, NDUFS5, KRT81, SNRPC, ZNRD2, HES6, TESMIN, COX6A1, RNASEH2A, MIF, AURKAIP1, NDUFA8, BCL2L12, DEUP1, TYW2, GZMH, ISYNA1, PSMB5, CCDC34, HSPE1, PSMB6, PSENEN, CDC20, LRR1, IDH2, NDUFAF3, MGMT, RIBC2, CCDC18, NDUFB9, SGO2, NDUFB6, PSIP1, EEPD1, PSMB7, AKR7A2, EMC9, PSMB3, TUBG1, MAGOH, CCNO, TAF9, KDM1A, SHISAL2A
Column: 41392_2023_1511_MOESM2_ESM.xlsx-E6b_Regulatory_unit_top_genes-Unnamed_423
Caption: to various clusters using well-established sets of marker genes (Fig. 3c and Supplementary Data **1**)  Supplementary Data 1

Genes (49): H2AC8, PLA2G7, DOCK4, PLXNC1, GPBP1, RSRP1, SECISBP2L, PLAU, ABCA13, TUT4, PRRC2C, ANKRD36, MARCKS, CMTM6, AKIRIN1, LPIN1, FER, TRIM31, SETX, ZFYVE16, SEC14L1, FLCN, CFLAR, DDX17, CYP3A5, SYNE2, ITGA2, KTN1, GPR183, STK17A, ELK3, SLC9A7, GTF2I, DRGX, ARFGAP3, ARHGAP18, UBN2, MBNL2, VPS13C, PNRC1, DAPP1, SGPP2, CAST, IGF2BP2, GEM, DGKH, RAB11FIP1, ZNF267, TOMM34
Column: 41392_2023_1511_MOESM2_ESM.xlsx-E6b_Regulatory_unit_top_genes-Unnamed_424
Caption: to various clusters using well-established sets of marker genes (Fig. 3c and Supplementary Data **1**)  Supplementary Data 1

Genes (39): PGF, ARHGEF15, MCF2L, MINDY4, SULF2, MT1M, INO80B, WSCD1, SPRY1, EXTL2, TGM3, GPIHBP1, FAM167B, NEDD9, PLCB1, CD34, NLRP2, WDR83, TNS2, TMEM233, CCNE2, GPR146, FGF2, ZNF714, PLOD1, SMIM10, ALDH1A2, FLT1, PDE2A, SYNGAP1, PRRG3, RNF125, MEF2C, SMAD1, RPS6KA2, C1QTNF1, CHST7, COL4A2, LHX6
Column: 41392_2023_1511_MOESM2_ESM.xlsx-E6b_Regulatory_unit_top_genes-Unnamed_425
Caption: to various clusters using well-established sets of marker genes (Fig. 3c and Supplementary Data **1**)  Supplementary Data 1

Genes (51): CDCA2, PTTG1, BIRC5, GTSE1, CDKN3, PSRC1, TTK, KIFC1, H2AX, SKA1, CDCA8, TOP6BL, DEPDC1B, CKS2, TOP2A, HJURP, STMN1, OAF, TMEM101, UBE2C, MND1, BUB3, PLK1, FDCSP, ARHGAP11A, KIF20B, CDCA3, CKAP2, CENPA, SAPCD2, AURKA, POLR1E, PIMREG, NUCKS1, H4C3, MXD3, NDC80, TUBB, CCNA2, RACGAP1, CKS1B, KNL1, AURKB, KIF23, CENPF, CCNB2, CDC25B, NUSAP1, KPNA2, LURAP1, HMGB2
Column: 41392_2023_1511_MOESM2_ESM.xlsx-E6b_Regulatory_unit_top_genes-Unnamed_426
Caption: to various clusters using well-established sets of marker genes (Fig. 3c and Supplementary Data **1**)  Supplementary Data 1

Genes (48): ERLEC1, ELL2, GUK1, SKP2, ACAD8, MUC5AC, NEDD9, ATF4, FAM174B, XBP1, LRRC59, TSPAN13, HID1, SVIP, ARMCX3, DAP, TPT1, AQP5, SH3BGRL2, PGM3, C1orf122, UQCRQ, CTNNBIP1, CCNC, MYDGF, ALDH18A1, KDELR2, RNF11, TMEM238, SEC61B, TMEM214, VTI1B, STARD10, OXR1, LARP1B, JTB, KRT10, ELOF1, C12orf57, SEC61A1, SDF2L1, SNTA1, CMPK1, LRATD2, ZFAND2A, S100P, ARF1, P4HB
Column: 41392_2023_1511_MOESM2_ESM.xlsx-E6b_Regulatory_unit_top_genes-Unnamed_427
Caption: to various clusters using well-established sets of marker genes (Fig. 3c and Supplementary Data **1**)  Supplementary Data 1

Genes (37): CACNA2D2, CHEK1, TPSD1, RASD1, FRZB, RNF215, STC1, PRSS36, UST, EXTL3, MFNG, GNG10, UBD, FIGNL1, TAF7L, MYO1E, PTN, PRSS21, ELK1, MTCL2, ZEB1, OGG1, SPATA32, PAK3, AHSP, NPM2, PHF2, WDHD1, FLAD1, FN3KRP, SHISA2, SUV39H2, KISS1, OSR1, CACNA2D3, ANKRD44, GPN2
Column: 41392_2023_1511_MOESM2_ESM.xlsx-E6b_Regulatory_unit_top_genes-Unnamed_428
Caption: to various clusters using well-established sets of marker genes (Fig. 3c and Supplementary Data **1**)  Supplementary Data 1

Genes (39): LEF1, CD40LG, CD3G, FAM124B, CPA5, EID2B, ANKRD44, ETS1, SKAP1, ICA1, CD27, ZFP36L2, TENM1, BCL11B, S1PR4, CD247, TRABD2A, CHMP7, SIRPG, SELL, MPPED1, STMN3, HOXB4, COL7A1, EIF3CL, GIMAP1, TEK, CD5, H4C4, DMAC2, LIMD2, PRKCQ, TRAT1, TAGAP, CORO1A, RCSD1, ZNF417, TESPA1, FHOD1
Column: 41392_2023_1511_MOESM2_ESM.xlsx-E6b_Regulatory_unit_top_genes-Unnamed_429
Caption: to various clusters using well-established sets of marker genes (Fig. 3c and Supplementary Data **1**)  Supplementary Data 1

Genes (44): PI16, THY1, MFAP5, FAM78B, FBN1, COX4I2, HTRA3, SFRP2, DCN, DBN1, MT1F, VWDE, GSN, C1QTNF2, MT1G, NLN, PCOLCE2, HLTF, ZNF423, PDGFRA, SFRP4, FBLN1, CNNM1, CFD, MEGF6, INMT, ROR2, SGCD, C1QTNF3, IGFBP6, FBLN2, ZNF208, CAVIN2, RNF43, COLEC11, MRC2, HOXA5, HCFC2, GSTM3, TPST2, SLIT2, F2RL2, FGFR1, SERPINB10
Column: 41392_2023_1511_MOESM2_ESM.xlsx-E6b_Regulatory_unit_top_genes-Unnamed_430
Caption: to various clusters using well-established sets of marker genes (Fig. 3c and Supplementary Data **1**)  Supplementary Data 1

Genes (30): ZSCAN32, VARS2, EDN2, MS4A6E, DELE1, FFAR2, HBG2, SLC43A3, COX4I2, LARGE2, ZSCAN20, TTLL1, CIDEB, CAMKMT, PRR5L, SLC1A7, MBTPS2, DENND11, SDR39U1, ELAC1, IGFBP6, RGS13, TCF12, RNF25, ACSS3, TSTD3P, IGSF22, FPGT-TNNI3K, TBC1D8B, HNF1B
Column: 41392_2023_1511_MOESM2_ESM.xlsx-E6b_Regulatory_unit_top_genes-Unnamed_431
Caption: to various clusters using well-established sets of marker genes (Fig. 3c and Supplementary Data **1**)  Supplementary Data 1

Genes (48): TOMM7, ATP5ME, SLC27A5, PPDPF, SERP1, TPT1, PIGZ, IMMP1L, OST4, COX16, SMIM19, DSTN, RERGL, COPS9, TMEM258, UBE2E3, SVIP, SNRNP25, HMGN1, COMMD6, COX7A2L, ANAPC13, ATP5MK, ZNF530, ARL5A, ZBED11, PYURF, TMA7, DLGAP4, SUMO1, MAP3K13, GGCX, ARLN, MAX, UQCRB, SELENOK, PHPT1, BRK1, PTS, CMPK1, SYCE1L, UQCRQ, SEC61B, GUK1, TMEM134, CAMTA1, SRP9, SERF2
Column: 41392_2023_1511_MOESM2_ESM.xlsx-E6b_Regulatory_unit_top_genes-Unnamed_432
Caption: to various clusters using well-established sets of marker genes (Fig. 3c and Supplementary Data **1**)  Supplementary Data 1

Genes (50): CCL3L3, PLBD2, FCGRT, DUSP2, TNF, NFKBIA, MS4A4A, CTSA, CREG1, HEXB, EMP3, ACP5, CD68, CPQ, GRN, DDIT3, LOXL3, FAH, SFRP4, FXYD5, RBP4, PLTP, LAMP1, PLOD3, VIM, B3GAT3, JUN, CTSD, HLA-A, HLA-DRA, HLA-DQA2, CTSL, ZNF200, TSPAN4, BMX, DPP7, SERPINA1, APOE, CD86, CXCR4, PDE8A, PLBD1, NPC2, GUSB, CTSS, TDRD3, HLA-B, CD63, LILRB4, GPNMB
Column: 41392_2023_1511_MOESM2_ESM.xlsx-E6b_Regulatory_unit_top_genes-Unnamed_433
Caption: to various clusters using well-established sets of marker genes (Fig. 3c and Supplementary Data **1**)  Supplementary Data 1

Genes (50): FAM162A, NDUFS3, SERPINB13, TMEM40, PIR, UBC, PRDX1, KRT8, NFE2L2, HSPB1, CD9, MAOA, PM20D2, ALDH3A1, IFT25, TXN, FZD6, IRF6, PYCARD, THAP4, TFF1, FDXR, PSPH, CBR1, ABCB7, LAYN, GLRX3, GSTP1, MDH1, DSCAML1, MIX23, GJB5, ADH7, RGS13, UPK1B, PSMD4, NQO1, CALML3, CFD, ANXA2, HENMT1, SYTL1, AKR1C3, SERPINB4, NDUFA12, GBP6, ATP5PB, SLC25A5, ATP5F1B, TALDO1
Column: 41392_2023_1511_MOESM2_ESM.xlsx-E6b_Regulatory_unit_top_genes-Unnamed_434
Caption: to various clusters using well-established sets of marker genes (Fig. 3c and Supplementary Data **1**)  Supplementary Data 1

Genes (49): MSH6, RPAP2, NOTCH1, MRC2, MCM3, TYMS, CENPH, MTHFD1, CCNB1IP1, MND1, NOVA1, ZNF367, FEN1, DTL, MCM2, CLSPN, ARK2C, PCDH12, MCM4, GINS2, MCM5, PKMYT1, INPP5D, DUT, USP1, CDC45, PCLAF, CDCA7, RRM2, E2F2, DNMT1, MCM7, CDC6, RMI2, CHEK1, RAD51, PCNA, MCM6, SLBP, CDCA7L, CDT1, PHGDH, NR2C2AP, GINS1, RAD51AP1, UNG, MSH2, TK1, PRIM1
Column: 41392_2023_1511_MOESM2_ESM.xlsx-E6b_Regulatory_unit_top_genes-Unnamed_435
Caption: to various clusters using well-established sets of marker genes (Fig. 3c and Supplementary Data **1**)  Supplementary Data 1

Genes (42): IRX2, CIMAP1B, CYP4X1, MORN2, PPP1R16A, PGRMC1, PLIN5, MS4A8, CAPS, DMKN, FYB2, CDC14A, CERS4, PRDX5, CCDC170, LRTOMT, TMEM190, GNA14, CXXC4, STEAP3, CFAP53, IRX3, PDLIM4, NEIL1, DNAH11, POU2AF1, CD59, SMIM22, LRRC36, MON1A, IDNK, ST3GAL6, HMGN3, NWD1, FXYD1, MB, PPP1R9A, SPATA32, TSTD1, AK1, SYNE1, CFAP276
Column: 41392_2023_1511_MOESM2_ESM.xlsx-E6b_Regulatory_unit_top_genes-Unnamed_436
Caption: to various clusters using well-established sets of marker genes (Fig. 3c and Supplementary Data **1**)  Supplementary Data 1

Genes (44): FBXL19, PHPT1, APAF1, FAM3B, YIF1A, COX6A1, COPE, SDS, CDK5, NANS, ENC1, NAGPA, TSSC4, SEC61B, G2E3, UQCRQ, HINT2, MAGEH1, COXFA4, RABAC1, UQCR10, ALDH1A3, IFI27L1, TIMP1, TFF1, NKX3-1, QPCT, LYAR, SLIRP, ELOB, SRA1, TMEM210, CGREF1, GMDS, GMPPA, NDUFB2, ATP5ME, CCDC167, ZNRD2, REG4, SDF2L1, BPIFB2, ROMO1, SERF2
Column: 41392_2023_1511_MOESM2_ESM.xlsx-E6b_Regulatory_unit_top_genes-Unnamed_437
Caption: to various clusters using well-established sets of marker genes (Fig. 3c and Supplementary Data **1**)  Supplementary Data 1

Genes (48): AGAP6, NLGN4Y, APOL1, FHL3, FAM20A, HTN3, SLAMF8, IL32, F2R, GBP1, CYP7B1, XAF1, GBP4, VCAM1, IL4I1, SERPINH1, RGS3, TYMP, CALHM6, DEPP1, EEIG2, VTN, SPRR1A, CD40, ATP1A2, CCL2, NAGPA, ACVRL1, CLEC4D, NFATC4, CACNA2D1, FAS, RENBP, SERPINE2, MSC, KIAA0040, FZD1, ANGPT2, EMILIN1, LAP3, CRISPLD2, TNFAIP6, POLR1F, CXCL11, HAPLN3, PARVB, PLD3, TMEM176B
Column: 41392_2023_1511_MOESM2_ESM.xlsx-E6b_Regulatory_unit_top_genes-Unnamed_438
Caption: to various clusters using well-established sets of marker genes (Fig. 3c and Supplementary Data **1**)  Supplementary Data 1

Genes (44): FEZ1, CTXN1, ZNF620, ATN1, HSPA13, CIAO3, WDR47, B4GALT7, BRD1, GKAP1, SPIRE2, CYP27B1, PGAM5, ING2, EGLN3, PLEKHG6, ZNF121, UGDH, RAD17, FGFR1, ADCK5, GDF15, MFHAS1, ZNF420, CCDC80, CD96, DOLK, FDCSP, WDR17, RAVER2, OSGIN1, KDM3A, CREBBP, C10orf67, LRRFIP2, ARHGAP42, HS6ST2, LIN54, PPP1R1A, TYRO3, FASTKD5, CYP1B1, THSD7A, SMYD5
Column: 41392_2023_1511_MOESM2_ESM.xlsx-E6b_Regulatory_unit_top_genes-Unnamed_439
Caption: to various clusters using well-established sets of marker genes (Fig. 3c and Supplementary Data **1**)  Supplementary Data 1

Genes (40): PROZ, KLF4, YY2, RASGEF1B, KANK1, PRICKLE3, ERMAP, CDH17, KDM6B, IL1B, TNFAIP3, NEU1, TFF1, AKIRIN2, NFKBIE, BMAL2, PM20D2, SH2B2, MTERF1, RNF19B, NFKBIA, RAB8B, NFIL3, H3-3B, TMEM185B, SLC2A6, NR2F1, LRRC31, SNAI1, SLC3A2, ABHD12, NRARP, ZNF804A, P2RY8, CCRL2, PRXL2C, HUS1, IL1A, CD207, TMEM214
Column: 41392_2023_1511_MOESM2_ESM.xlsx-E6b_Regulatory_unit_top_genes-Unnamed_440
Caption: to various clusters using well-established sets of marker genes (Fig. 3c and Supplementary Data **1**)  Supplementary Data 1

Genes (43): GJB2, TCP11L2, C18orf21, SPIRE1, PRDM1, SLC38A2, SLC52A3, GZMB, SH2D1B, SHROOM2, RHOF, ARG2, S100A2, GZMH, AKR1B1, CPA4, P2RX5, MEI1, RFTN1, KRT23, IL2RB, JAKMIP1, GNG2, PRF1, H1-0, SLC35D1, H1-2, TGFB2, BCL10, IFRD1, APOBEC3G, SPHK2, LAMA4, VSIG10L, ZG16, IL32, AIF1L, PPM1N, PTGER2, GNE, GLS, WDR72, LY6G6C
Column: 41392_2023_1511_MOESM2_ESM.xlsx-E6b_Regulatory_unit_top_genes-Unnamed_441
Caption: to various clusters using well-established sets of marker genes (Fig. 3c and Supplementary Data **1**)  Supplementary Data 1

Genes (46): SCNN1B, TMEM61, CFTR, TMEM171, TMPRSS11E, PLCXD2, HEPACAM2, FAM153A, ADGRF5, SCNN1G, RCAN2, FOXI2, SLC35F3, PPARGC1A, MFSD6L, FOXI1, CLNK, CLCNKA, BSND, PTPN21, DEFB1, DGKI, PPP1R12B, TMPRSS13, ZNF208, ATP6V1G3, PLK2, RARRES2, SLC43A2, CLCNKB, DMRT2, STAP1, SKIDA1, ITPR2, ATP6V1A, ASCL3, PRLR, ATP6V1B1, SLC14A1, SAA1, ATP6V1C2, CEL, AKAP7, ANK2, PDE1C, TNNT3
Column: 41392_2023_1511_MOESM2_ESM.xlsx-E6b_Regulatory_unit_top_genes-Unnamed_442
Caption: to various clusters using well-established sets of marker genes (Fig. 3c and Supplementary Data **1**)  Supplementary Data 1

Genes (43): PLA2G3, EFEMP1, TMEM52, SLC44A4, THSD4, WLS, HS6ST2, HSP90AB1, KCNJ2, TSPAN2, STOX2, GALNT18, SLC28A2, ABCA12, DLL1, ZC2HC1A, STXBP5, PPCDC, SPSB1, TP53AIP1, SLC61A1, TTC9B, BTG4, MPZL3, OMG, TEX26, ZNF248, KBTBD4, BCAM, IGFBP2, STING1, SAA4, ZNF251, CH25H, MICAL2, DLK2, SMARCD3, GMPR2, SMIM8, ZFP36L2, ANKFN1, TAF9B, ZFYVE1
Column: 41392_2023_1511_MOESM2_ESM.xlsx-E6b_Regulatory_unit_top_genes-Unnamed_443
Caption: to various clusters using well-established sets of marker genes (Fig. 3c and Supplementary Data **1**)  Supplementary Data 1

Genes (46): MAGED1, CGREF1, DNAJC12, CMTM8, KDELR2, GSN, CREB3L4, COPB2, MUC5B, KIAA0040, TCEA3, RABAC1, TSPAN1, ENTPD8, TSPAN13, XBP1, KDELR3, ARF4, MUC5AC, RASD1, TUBB2A, SEC62, ANG, GFPT1, SLC9D1, NKX3-1, CLDN22, AKR7A3, MS4A8, AADAC, BPIFB2, SLC39A7, FGGY, GOLM1, WDR53, TFPI2, TSPAN8, PDIA3, PODXL2, FDFT1, FKBP11, MSLN, PRDX4, FAM3B, MAGED2, HMGCS2
Column: 41392_2023_1511_MOESM2_ESM.xlsx-E6b_Regulatory_unit_top_genes-Unnamed_444
Caption: to various clusters using well-established sets of marker genes (Fig. 3c and Supplementary Data **1**)  Supplementary Data 1

Genes (50): LAMP5, VPS13C, COL1A1, LTN1, ACSL4, TSPAN32, COL3A1, RNF19A, ZC3H12C, COL5A2, COL1A2, CD55, BCL10, ZMYM4, ETNK1, ARFGAP3, N4BP2L2, SKIL, ADAM19, NNMT, RFK, ST6GAL2, ERCC6L2, POSTN, CTHRC1, CTNNB1, SHOC2, AREG, RIMS1, GK, CDH11, NFKBIA, DNAJC3, PDGFRA, KLRF1, THY1, STK17B, SPARC, CXCL6, TRA2A, BNC2, SERPINB9, COL12A1, RSRP1, KLRD1, ESCO1, CLCA2, ATF2, PER2, MORC3
Column: 41392_2023_1511_MOESM2_ESM.xlsx-E6b_Regulatory_unit_top_genes-Unnamed_445
Caption: to various clusters using well-established sets of marker genes (Fig. 3c and Supplementary Data **1**)  Supplementary Data 1

Genes (49): HS3ST2, PLA2G7, MRTO4, NPL, EIF1, TMEM213, ADPRM, THAP6, UPP1, SERTAD1, TSC22D3, P2RX4, EMP3, TAMM41, CD58, FBXL22, TRIB3, ZBTB49, ARMCX1, ZPR1, DDIT3, ZNF155, MTHFD2, CTSD, ABHD12, SLC3A2, GTSF1, HPS6, KLF10, ATF4, RRAGC, ATF3, RAB42, CREB5, HSD3B7, TESK2, ARID5A, CD68, FCMR, SESN2, ZNF671, JUN, RAB20, ACOT7, SMG9, SCCPDH, NSMAF, MAP1LC3B, RHOB
Column: 41392_2023_1511_MOESM2_ESM.xlsx-E6b_Regulatory_unit_top_genes-Unnamed_446
Caption: to various clusters using well-established sets of marker genes (Fig. 3c and Supplementary Data **1**)  Supplementary Data 1

Genes (48): CAPNS2, RBP1, LYPD3, HSPB1, EVPL, CSTA, CAPN14, TRIM29, SPRR1A, IGSF3, PPM1F, SPRR1B, ASPRV1, PERP, PDLIM2, KCNJ12, NOTCH3, FAT2, AQP3, MUCL1, ANKRD22, RAET1G, DEFB1, S100A9, UNC5B, EPHX3, PRSS3, ADAD2, SFN, SERPINB13, CLCA4, DSG3, GIMAP2, CERS3, HSD17B3, DSC3, GSTT1, RNF222, SACK1A, SOX7, IVL, LRP4, AMIGO1, LGALSL, PKP1, S100A8, GJB3, DSP
Column: 41392_2023_1511_MOESM2_ESM.xlsx-E6b_Regulatory_unit_top_genes-Unnamed_447
Caption: to various clusters using well-established sets of marker genes (Fig. 3c and Supplementary Data **1**)  Supplementary Data 1

Genes (40): PDE8B, CHRNA7, FRMD3, ACVR2B, NFKB2, UBD, AHCYL2, NHERF2, MARCKSL1, PCDHB10, NRARP, TNFAIP2, BIRC3, SLC66A3, APOL3, RBM12B, THEM4, IFIT5, AARS2, LRP12, ASCC2, ERAL1, ASPG, CACTIN, CAPN8, EBLN2, CARD14, NEDD1, KHDRBS3, KCNJ12, AMIGO1, MESP2, LRFN3, ARMCX5, NAPB, CCDC88B, MUC5AC, TCAF2, YJU2, ZNF563
Column: 41392_2023_1511_MOESM2_ESM.xlsx-E6b_Regulatory_unit_top_genes-Unnamed_448
Caption: to various clusters using well-established sets of marker genes (Fig. 3c and Supplementary Data **1**)  Supplementary Data 1

Genes (34): KCTD6, MKRN2, GGCT, SPRR1A, MCM9, TRMT44, POU5F1, SUCLA2, PSTPIP1, GPR153, SUFU, TNFRSF11B, PDZD8, DNTTIP1, AGO2, PSTPIP2, DLEU7, CYP3A4, RNF17, FOSL1, NIPAL1, HAPSTR1, ABCC5, ARG2, PSKH1, ZNF823, JAK2, PBRM1, LRRC40, SERTAD4, ZNF438, FPGT, PDE4C, RAVER2
Column: 41392_2023_1511_MOESM2_ESM.xlsx-E6b_Regulatory_unit_top_genes-Unnamed_449
Caption: to various clusters using well-established sets of marker genes (Fig. 3c and Supplementary Data **1**)  Supplementary Data 1

Genes (36): DACT2, ENPP3, MEN1, COXFA4L2, TNNT2, CXCL6, GALNT7, SPDYE2, ZFP90, RGCC, SNORC, CSF3, PGF, CYP2D6, CSF3R, KLK13, ARHGAP25, H2AC20, ZCWPW2, IDI1, ZNF836, KIF12, SCGN, CD96, ZDHHC20, NSDHL, IFI6, UGT8, PTPRE, UFSP1, CYP2U1, CYP51A1, BGN, SLC26A4, SMTN, SEPSECS
Column: 41392_2023_1511_MOESM2_ESM.xlsx-E6b_Regulatory_unit_top_genes-Unnamed_450
Caption: to various clusters using well-established sets of marker genes (Fig. 3c and Supplementary Data **1**)  Supplementary Data 1

Paper: PMC10256976 (part 9 of 42)
